Paper: PMC4417323
Source: Rummagene, which extracts columns of genes from supplementary tables. Genes are given as human symbols even where the study used another organism, and not in the table's order.

Column: 12864_2014_Article_7086.pdf-5-Genea
Genes (18): CACNG3, RBFOX1, CDH13, BCAR1, SLC38A8, FTO, MGRN1, CKLF-CMTM1, CMIP, CENPN, CMC2, CLEC16A, KLHDC4, MRTFB, WWOX, CDH11, MEFV, ATP2C2
